Gene lists read by software from the paper's tables and supplementary files (Rummagene). Names were converted to human gene symbols, whatever the organism studied; row order is not kept.

Genes (20): PIK3CA, MAPK8, IL2, MAPK1, MYC, TP53, JUN, JAK2, VEGFA, IL6, FOS, RELA, EGFR, PIK3R1, STAT3, AKT1, MAPK14, CCND1, TNF, LYN
Column: medi-101-e29534.nxml--Symbol
Caption: connectivity, and network centrality were calculated by CytoNCA network topology analysis plug-in, and finally, **1**  Key genes of BYHWD in treatment of LDHSTAT3JUNAKT1MAPK1RELAPIK3CATP53MAPK14PIK3R1TNFMAPK8EGFRMYCFOSJAK2IL2IL6VEGFALYNCCND1

Paper: PMC9371581
